Gene lists read by software from the paper's tables and supplementary files (Rummagene). Names were converted to human gene symbols, whatever the organism studied; row order is not kept.

Genes (7): BTG1, BTN3A3, DOCK2, GAPDH, NKAIN3, RNF38, SIM2
Column: 12864_2023_9727_MOESM2_ESM.docx-0-Gene
Caption: a template. Oligo 7.0 software was used to design primers (Supplementary Table S1 and S**2**)  Additional file 2: Supplementary Table S2. RT-PCR primers of the differentially expressed genes

Paper: PMC10599010
